Source: Rummagene, which extracts columns of genes from supplementary tables. Genes are given as human symbols even where the study used another organism, and not in the table's order.

Genes (25): ADA, CCL11, CCL19, CCL2, CCL4, CCL8, CD274, CD40, CDCP1, CX3CL1, CXCL10, CXCL11, CXCL6, DNER, HGF, IL10RB, IL18, IL7, KITLG, LIFR, MMP10, TNFRSF11B, TNFRSF9, TNFSF10, TNFSF12
Column: 41598_2021_81306_MOESM1_ESM.docx-1-Unnamed_0
Caption: reached nominal significance after the training exercise intervention (Fig. 2A,B, Table 3) (Supplementary Table **S1**)  Supplementary Information

Genes (27): AXIN1, CCL11, CCL13, CCL2, CCL20, CCL23, CCL25, CCL4, CCL8, CSF1, CX3CL1, CXCL1, CXCL11, CXCL5, DNER, FLT3LG, GDNF, HGF, IL18, IL7, KITLG, LIFR, MMP10, SIRT2, SLAMF1, TNFRSF11B, TNFRSF9
Column: 41598_2021_81306_MOESM1_ESM.docx-2-Unnamed_0
Caption: reached nominal significance after the training exercise intervention (Fig. 2A,B, Table 3) (Supplementary Table **S1**)  Supplementary Information

Genes (70): ADA, ARTN, AXIN1, BDNF, CCL11, CCL13, CCL19, CCL2, CCL20, CCL23, CCL25, CCL28, CCL7, CCL8, CD244, CD274, CD40, CD5, CD6, CDCP1, CSF1, CST5, CXCL1, CXCL10, CXCL11, CXCL5, CXCL6, DNER, FGF19, GDNF, HGF, IFNG, IL10, IL10RA, IL10RB, IL12B, IL13, IL17A, IL17C, IL18, IL2, IL20RA, IL2RB, IL4, IL5, IL6, IL7, KITLG, LIF, LIFR, LTA, MMP10, NGF, NRTN, NTF3, OSM, S100A12, SIRT2, SLAMF1, STAMBP, SULT1A1, TGFA, TNF, TNFRSF11B, TNFRSF9, TNFSF10, TNFSF11, TNFSF12, TNFSF14, TSLP
Column: 41598_2021_81306_MOESM1_ESM.docx-3-Symbol
Caption: reached nominal significance after the training exercise intervention (Fig. 2A,B, Table 3) (Supplementary Table **S1**)  Supplementary Information

Paper: PMC7814004
